Paper: PMC7401177
Source: Rummagene, which extracts columns of genes from supplementary tables. Genes are given as human symbols even where the study used another organism, and not in the table's order.

Column: v1.xml--Unnamed_0
Genes (6): HPRT1 S100A1 S100A10 S100A11 S100A4 S100A6
